Paper: PMC5570360
Source: Rummagene, which extracts columns of genes from supplementary tables. Genes are given as human symbols even where the study used another organism, and not in the table's order.

Column: pone.0183690.s001.docx-0-Gene; pone.0183690.s001.docx-1-Gene
Caption: who underwent AF radiofrequency ablation. The patient characteristics are summarized in Table 1 and **S1 Table**  Individual clinical (top), echo- and electrocardiographic (bottom) characteristics of variant carriers.(DOCX)  Click here for additional data file
Genes (7): SCN5A, GPD1L, CAV3, SNTA1, SCN1B, SCN4B, RANGRF
